Source: Rummagene, which extracts columns of genes from supplementary tables. Genes are given as human symbols even where the study used another organism, and not in the table's order.

Genes (10): IGFBP6, FST, VEGFA, SERPINE1, IGFBP3, PDGFRB, VCAM1, IGFBP4, TIMP2, TIMP1
Column: v1.xml-Table_4-Factor

Genes (6): TNFRSF1A, CCL26, PLAUR, FST, IGFBP4, IL6R
Column: v1.xml-Table_5-Factor

Paper: PMC13763673
